Paper: PMC10218139
Gene lists read by software from the paper's tables and supplementary files (Rummagene). Names were converted to human gene symbols, whatever the organism studied; row order is not kept.

Column: ijms-24-08737.nxml--Gene
Caption: performed as previously described by using specific endocannabinoid and immunomodulatory genes primers reported in **Table 3**  Primer sequences used for Real Time PCRNAPE-PLDFAAHDAGLαMAGLCB1CB2TRPV1CD86CD206IL10IL12GAPDH
Genes (10): MRC1 FAAH CD86 NAPEPLD MGLL IL10 GAPDH CNR1 CNR2 TRPV1
